Gene lists read by software from the paper's tables and supplementary files (Rummagene). Names were converted to human gene symbols, whatever the organism studied; row order is not kept.

Genes (47): AHR, APC, ARNT, ATXN7L3, CAND2, CARS1, CCDC13, CRTAP, CTCF, CUL3, DNM2, DOT1L, DYRK1A, EEF2, FOXA1, GATA3, GRIP2, HES1, HSPA5, KEAP1, LRRC3B, MAU2, MED12, MED13, MED16, MED23, MED24, NEK8, NIPBL, PPARG, PUM1, QARS1, RAD21, RARG, RUNX1, SAE1, SMC1A, SMC3, SRSF2, SUPT6H, TSEN2, UBA2, VILL, WDR82, XYLB, ZC3H4, ZMYND8
Column: main.nxml--Gene_ID
Caption: 47 and 50 hits from the GFPlo and GFPhi samples, respectively, fit these criteria (**Tables 1**)  List of putative positive regulators of PPARG gene expressionGATA3AHRSMC1AMED12PPARGCUL3ARNTMAU2RARGNIPBLKEAP1DYRK1ACARS1CAND2SRSF2RUNX1SAE1SUPT6HMED23SMC3CTCFMED13CRTAPEEF2ZC3H4RAD21TSEN2DOT1LPUM1VILLGRIP2DNM2MED24HSPA5WDR82MED16ZMYND8APCATXN7L3UBA2XYLBHES1CCDC13FOXA1LRRC3BNEK8QARS1

Paper: PMC10214290
